Paper: PMC2853871
Source: Rummagene, which extracts columns of genes from supplementary tables. Genes are given as human symbols even where the study used another organism, and not in the table's order.

Column: v1.xml-Table_2-Symbol
Genes (24): PDGFB, FOS, BAX, TNFRSF10B, SRC, ITGB5, KISS1, NFKB1, PDGFA, CDKN1B, ETS2, MYC, ITGB1, CD82, E2F1, MAP2K1, NFKBIA, RASA1, TNFRSF25, TIMP1, ADGRB1, CDK2, PLAU, MMP2
